Source: Rummagene, which extracts columns of genes from supplementary tables. Genes are given as human symbols even where the study used another organism, and not in the table's order.

Genes (26): MKRN3, PPBP, NKX6-3, HHATL, REG1B, MUC5AC, AQP5, SOX2, GABRA3, CDH9, FSTL5, KRT78, PTF1A, MMP17, MIF, MUC6, PNMA5, APOA2, MSLN, SBSPON, PAX7, HTR2C, KRT76, CCK, PRSS21, PRSS2
Column: 10434_2024_Article_16550.nxml-Table_2-Gene

Genes (19): CLDN18, BPIFB1, TBC1D3D, REG3G, PRSS21, AQP5, PAX7, BMP10, IVL, REG1B, TYR, HTR2C, TBC1D3E, PTF1A, APOA2, MKRN3, TRPV6, GABRA3, HHATL
Column: 10434_2024_16550_MOESM1_ESM.docx-0-Localized

Genes (20): TUBA3E, TRIM71, SPDYE2B, ATP12A, PPBP, PRSS21, MUC6, ARHGAP40, CER1, ARX, PAX7, FOXG1, KRT78, GABRA3, FZD10, PLA2G2F, KRT76, MUC5AC, TBC1D3E, LHFPL4
Column: 10434_2024_16550_MOESM1_ESM.docx-0-Regional

Genes (20): PNMA5, PRSS21, SOX2, CROCC2, CDH9, SBSPON, PRSS2, FSTL5, ARHGAP40, CCK, GABRB3, MT4, MIF, A2ML1, AQP5, UTS2R, VSTM2B, NKX6-3, RPTN, SMIM33
Column: 10434_2024_16550_MOESM1_ESM.docx-0-Metastatic

Paper: PMC11698818
